Source: Rummagene, which extracts columns of genes from supplementary tables. Genes are given as human symbols even where the study used another organism, and not in the table's order.

Genes (5): MLH1, MSH2, MSH6, PMS2, PTEN
Column: main.nxml--Unnamed_0
Caption: Endometrial stroma around the endometrioid component was also highlighted by CD10 positivity (Fig. 3d–e). **Table 1**  Results of immunohistochemical stains on the endometrial biopsy, hysterectomy and colon tumorPTENIntact in mesenchymal componentBeta-cateninMMR proteinsMLH1MSH2MSH6PMS2MLH1 hypermethylation

Paper: PMC6171370
